Paper: PMC3502598
Gene lists read by software from the paper's tables and supplementary files (Rummagene). Names were converted to human gene symbols, whatever the organism studied; row order is not kept.

Column: 1471-2407-12-358-S5.pdf-0-GeneSymbol
Caption: their full names, as reported by http://www.genecards.org [24], is shown in the Additional File **5**  Additional file 5 Table S5. Gene symbol, full gene name and function of deregulated genes shown in Table 2  Click here for file
Genes (32): ABCA1, ADGRL3, AMIGO2, ATCAY, BCAN, CA8, CADM4, CD109, CNTN1, EIF1AY, EPHB1, FLRT3, GALC, GPR37L1, GRIA2, KCND2, LPAR4, LPL, LRP1B, LRRC4C, MEGF10, PCDH10, PCDH15, PMP2, RPS4Y1, SCN1A, SCRG1, SEMA5A, SLITRK2, SNTG1, UBL3, ZFP3

Column: 1471-2407-12-358.nxml--Gene_Symbol
Caption: A complete list of 34 differentially expressed genes by a factor ≥ **2**  Probe sets ID, with relative mRNA Accession or Ensembl Transcript ID, gene symbols of genes regulated in the comparison between cultures of human GBM tumorigenic cells with the highly diffusive (HD-type) and the nodular-like (NL-type) invasive patterns, as determined by using SAM software with two-class unpaired analysis and the additional requirement of at least a 2-fold change in gene expression (Ratio)GRIA2LPLPMP2PCDH15BCANLPAR4PCDH10MEGF10KCND2SCRG1SEMA5AFLRT3SNTG1CNTN1LRP1BLPHN3LRRC4CCA8SCN1A---SLITRK2ABCA1EPHB1CADM4GALCGPR37L1UBL3ATCAYZFP3C6orf32AMIGO2RPS4Y1CD109EIF1AY
Genes (33): ABCA1, ADGRL3, AMIGO2, ATCAY, BCAN, CA8, CADM4, CD109, CNTN1, EIF1AY, EPHB1, FLRT3, GALC, GPR37L1, GRIA2, KCND2, LPAR4, LPL, LRP1B, LRRC4C, MEGF10, PCDH10, PCDH15, PMP2, RIPOR2, RPS4Y1, SCN1A, SCRG1, SEMA5A, SLITRK2, SNTG1, UBL3, ZFP3
